Paper: PMC11900005
Source: Rummagene, which extracts columns of genes from supplementary tables. Genes are given as human symbols even where the study used another organism, and not in the table's order.

Column: ijms-26-02075.nxml-Table_2-Gene_Symbol
Genes (18): ADAMTS3, ASXL2, CDC73, CNTN5, CPNE4, DACH1, FGD6, GMDS, INVS, NAT16, PADI4, PDSS2, PRKN, RBM6, SLCO3A1, THRAP3, TJP3, ZGRF1
